Paper: PMC5849655
Gene lists read by software from the paper's tables and supplementary files (Rummagene). Names were converted to human gene symbols, whatever the organism studied; row order is not kept.

Column: 228_2017_Article_2404.nxml--Unnamed_1
Caption: analysis of [14C]siponimod total metabolism with various enzyme marker activities is presented in Table **2**  Correlation of siponimod metabolism with the sample-to-sample variation in various marker enzyme activities in a bank of individual human liver microsomesEnzymeCYP1A2CYP2A6CYP2B6CYP2C8CYP2C9CYP2C19CYP2D6CYP2E1CYP3A4/5CYP4A11
Genes (9): CYP4A11 CYP2E1 CYP2D6 CYP2B6 CYP2C8 CYP2C9 CYP1A2 CYP2C19 CYP2A6
